Gene lists read by software from the paper's tables and supplementary files (Rummagene). Names were converted to human gene symbols, whatever the organism studied; row order is not kept.

Genes (8): C7, C3, C2, C12orf57, C9, C5, C4A, C6
Column: v1.xml-Table_8-Compound

Paper: PMC13808049
